Source: Rummagene, which extracts columns of genes from supplementary tables. Genes are given as human symbols even where the study used another organism, and not in the table's order.

Genes (8): HLA-DPB1, HLA-DRB1, HLA-C, HLA-B, HLA-A, HLA-DPA1, HLA-DQB1, HLA-DQA1
Column: 13073_2025_1554_MOESM2_ESM.xlsx-Table_S1-Table_S1_Count_of_imputed_HLA_alleles_per_gene

Paper: PMC12539080
